Paper: PMC2831848
Source: Rummagene, which extracts columns of genes from supplementary tables. Genes are given as human symbols even where the study used another organism, and not in the table's order.

Column: 1471-2105-11-65.nxml--Unnamed_0
Caption: Using HapMap data, we analyzed Svd distribution along chromosome **2**  Results of Svd scan in ten chromosome 2 genes under positive selection according to previous reportsGenes (chr2)ALMS1EDARDIRC1GTF3C3MCM6LRP1B*MGAT5SLC3A1ADCY3SUCLG1*
Genes (7): SLC3A1, ADCY3, ALMS1, GTF3C3, MGAT5, MCM6, EDAR
